Paper: PMC2991370
Source: Rummagene, which extracts columns of genes from supplementary tables. Genes are given as human symbols even where the study used another organism, and not in the table's order.

Column: v1.xml-Table_1-Gene; v1.xml-Table_2-Gene
Genes (8): CFTR, CLCN5, CNGA1, SCNN1A, SCNN1B, SCNN1G, SLC26A4, SLC5A5
